Paper: PMC12408293
Source: Rummagene, which extracts columns of genes from supplementary tables. Genes are given as human symbols even where the study used another organism, and not in the table's order.

Column: fmed-12-1644502.nxml-Table_1-Working_name
Genes (6): CNGA1 CNGA2 SLC28A2 PPP3R1 SLC28A1 CNP

Column: fmed-12-1644502.nxml-Table_4-Unnamed_0
Genes (6): PPP3R1 SLC28A2 SLC28A1 CNGA2 OPN1MW CNGA1
